Paper: PMC6295051 (part 1 of 2)
Source: Rummagene, which extracts columns of genes from supplementary tables. Genes are given as human symbols even where the study used another organism, and not in the table's order.

Column: 13100_2018_138_MOESM4_ESM.xlsx-Cerebellum_C9ALS_vs_Control-Unnamed_14; 13100_2018_138_MOESM4_ESM.xlsx-Cerebellum_C9ALS_vs_Control-Unnamed_15
Caption: 0.06%, respectively, of a total of 2.12 x 105 TE loci mapped (Additional file **4**)  Table S3. Summary of significant individual DE TE loci in the GSE67196 RNA-Seq dataset. (XLSX 774 kb)
Genes (19): CHIC1, CHMP3, CHORDC1, CLU, DCAKD, DPP6, HSPA1B, KNSTRN, MAP2K4, MIB1, NRXN2, PLEKHM1, RUMY4, SLC1A4, TBC1D9B, TRAPPC9, UQCRFS1, WAC, ZBTB2

Column: 13100_2018_138_MOESM4_ESM.xlsx-Cerebellum_sALS_vs_Control-Unnamed_14; 13100_2018_138_MOESM4_ESM.xlsx-Cerebellum_sALS_vs_Control-Unnamed_15
Caption: 0.06%, respectively, of a total of 2.12 x 105 TE loci mapped (Additional file **4**)  Table S3. Summary of significant individual DE TE loci in the GSE67196 RNA-Seq dataset. (XLSX 774 kb)
Genes (50): ABLIM1, APBA2, ARMH4, AUH, BCL7C, CD59, CDH10, CDHR3, CDYL2, CHIC1, DGKI, FAM107B, FAT2, GALNT18, GRIK1, KCND3, KDM4C, KDM5A, KDM5C, LRRC3B, MALT1, MAP3K5, MDGA1, NR4A2, NTRK2, OTUD7A, PCLO, PDE1A, PLEKHM1, POTEC, PREX1, RBM19, RELCH, RGS8, SLC26A5, SMIM17, SPIDR, SRD5A1, ST3GAL5, TLR4, UBE3A, UQCRB, VPS13C, VSTM2B, ZBTB2, ZCCHC13, ZNF100, ZNF273, ZNF483, ZNF521

Column: 13100_2018_138_MOESM4_ESM.xlsx-Cerebellum_C9ALS_vs_sALS-Unnamed_14; 13100_2018_138_MOESM4_ESM.xlsx-Cerebellum_C9ALS_vs_sALS-Unnamed_15
Caption: 0.06%, respectively, of a total of 2.12 x 105 TE loci mapped (Additional file **4**)  Table S3. Summary of significant individual DE TE loci in the GSE67196 RNA-Seq dataset. (XLSX 774 kb)
Genes (23): ANKRD42, BBS7, BBS9, CBLN3, CLU, DCAF16, EPB41, FOLH1, H2BC5, HSPA1B, KCNA2, KCTD8, MDM2, MICU3, NAALAD2, PLPP4, RPS29, SERPINH1, SNX13, SOD1, STIP1, TRHDE, WAC

Column: 13100_2018_138_MOESM4_ESM.xlsx-FCX-sALS_vs_Control-Unnamed_14
Caption: 0.06%, respectively, of a total of 2.12 x 105 TE loci mapped (Additional file **4**)  Table S3. Summary of significant individual DE TE loci in the GSE67196 RNA-Seq dataset. (XLSX 774 kb)
Genes (84): ACAA2, ACBD7, ARHGEF9, ARL6, ATP1A2, BLOC1S2, BRINP3, BRSK1, C7orf25, CABP1, CADM2, CASP8, CDH8, CDKL2, CDKL5, CEACAM16, CNKSR2, CNTNAP5, CTNNA2, CXCR3, DDHD1, DRC8, DUSP22, ENPP5, EPB41L3, FGF22, FRMPD4, FRRS1L, GABRA1, GCA, GRIN2A, HS6ST3, HSD17B12, KCNA2, KCNH5, KDM5C, KLB, LRRTM4, MAP3K10, MED10, MEGF10, MPRIP, NAA50, NEURL1, NOM1, NTRK2, NTRK3, NXPH1, PAK3, PCDH9, PDE3A, PDE4D, PDK3, PEBP4, PI4KA, PREP, PROS1, RASA3, RB1CC1, RPL9, RTL1, SCN1A, SGIP1, SLBP, SLC26A4, SLC38A6, SLC44A1, SLC4A10, SOX2, SPATS2L, SPDYE1, SPRN, ST8SIA5, STRBP, SYT16, TCFL5, TPGS2, TRPM3, UQCRB, ZCCHC13, ZMIZ1, ZNF519, ZNF705G, ZNF732

Column: 13100_2018_138_MOESM4_ESM.xlsx-FCX-sALS_vs_Control-Unnamed_15
Caption: 0.06%, respectively, of a total of 2.12 x 105 TE loci mapped (Additional file **4**)  Table S3. Summary of significant individual DE TE loci in the GSE67196 RNA-Seq dataset. (XLSX 774 kb)
Genes (85): ACAA2, ACBD7, ARHGEF9, ARL6, ATP1A2, BLOC1S2, BRINP3, BRSK1, C7orf25, CABP1, CADM2, CASP8, CDH8, CDKL2, CDKL5, CEACAM16, CNKSR2, CNTNAP5, CTNNA2, CXCR3, DDHD1, DRC8, DUSP22, ENPP5, EPB41L3, FGF22, FRMPD4, FRRS1L, GABRA1, GCA, GRIN2A, HS6ST3, HSD17B12, KCNA2, KCNH5, KDM5C, KLB, LRRTM4, MAP3K10, MED10, MEGF10, MPRIP, NAA50, NEURL1, NOM1, NTRK2, NTRK3, NXPH1, PAK3, PCDH9, PDE3A, PDE4D, PDK3, PEBP4, PI4KA, POLR2J3, PREP, PROS1, RASA3, RB1CC1, RPL9, RTL1, SCN1A, SGIP1, SLBP, SLC26A4, SLC38A6, SLC44A1, SLC4A10, SOX2, SPATS2L, SPDYE1, SPRN, ST8SIA5, STRBP, SYT16, TCFL5, TPGS2, TRPM3, UQCRB, ZCCHC13, ZMIZ1, ZNF519, ZNF705G, ZNF732

Column: 13100_2018_138_MOESM4_ESM.xlsx-FCX-C9ALS_vs_Control-Unnamed_14
Caption: 0.06%, respectively, of a total of 2.12 x 105 TE loci mapped (Additional file **4**)  Table S3. Summary of significant individual DE TE loci in the GSE67196 RNA-Seq dataset. (XLSX 774 kb)
Genes (451): ABCB9, ABCD4, ABHD6, ABHD8, ABR, ACOT7, ACTRT3, ADA, ADARB2, ADCY3, ADD1, ADGRB3, AEN, AGTPBP1, AHSA1, AK3, ALDH1L1, ALOX15, AMZ2, ANKH, ANKRD10, ANKRD13D, ANKRD24, ANKRD30BL, ANKRD34C, ANKRD36C, ANKS1B, ANXA6, AP3B2, AP5B1, APBA2, ARHGAP17, ARHGEF6, ARHGEF7, ASPHD1, ATAD2, ATF7-NPFF, ATP13A2, ATP1A3, ATP5F1B, ATP6V1G1, ATPAF1, B4GALNT4, BAALC, BCAR1, BCO2, BEGAIN, BET1, BIN1, BMERB1, BOK, BRF1, C12orf76, C17orf67, C19orf25, CABP1, CACNA1A, CACNA1B, CACNA1E, CAMK2A, CAMK2B, CBR4, CC2D1A, CCDC180, CCDC54, CCDC88A, CCDC9, CCDC92, CCNY, CD22, CD34, CDC42BPB, CDK18, CDV3, CEP164, CEP170B, CEP43, CERCAM, CGREF1, CHI3L1, CHIC1, CHORDC1, CHPT1, CIMIP5, CKMT1B, CLASP2, CLSTN1, CLU, CNNM1, CNTNAP2, COL5A3, COPA, CPLX1, CPNE9, CREBZF, CRTAC1, CRYBA4, DDRGK1, DEAF1, DLG2, DLG4, DMTN, DNAJA1, DNAJA4, DNAJC6, DNM1, DNMT3L, DOCK3, DOCK7, DPYSL2, ECHDC1, ECPAS, EEIG1, EIF6, ELAVL3, EMP1, ENPP2, EPS15L1, ERCC4, ERICH4, F13A1, FAIM2, FAM163B, FAM184B, FAM86B2, FANCC, FBXW4, FCER2, FCHO1, FRMD4A, FRMD8, FUT9, GABRA1, GABRG2, GAK, GALNT8, GARNL3, GDAP1L1, GDF1, GFAP, GGCT, GGT7, GLUL, GNB1L, GOLM2, GPBP1, GPHRA, GPM6A, GPR135, GPR137, GPRASP2, GPRC5B, GPRIN1, GPT2, GRIA1, GRID1, GRIK5, GRIN2C, GSDME, GTF2H2, GTF2H2C, HERC1, HHATL, HIBCH, HOOK2, HSP90AB1, HSPA1B, HSPD1, HSPH1, HTRA1, ICA1L, INTU, ITCH, ITGA9, ITGB1BP1, ITGB3BP, ITPK1, ITPKB, IVD, JAM3, JMJD7, KATNAL2, KCNC3, KCNJ9, KCNMA1, KCNQ1, KCNQ2, KCTD7, KDM5C, KLF15, KNOP1, LCA5, LDB3, LGI3, LHFPL4, LIPI, LRFN2, LRIG2, LRP2BP, LRRC37A3, LRSAM1, LTAP1, LY6E, LYPLAL1, MACO1, MACROH2A2, MALSU1, MAN2A2, MAP2K2, MAP3K10, MAP4K5, MAP6, MAPK10, MAPK8, MAPT, MBD5, MBP, MCF2L, MCL1, MCMDC2, MCRIP1, MGAT3, MGAT5B, MIB1, MICA, MICALL2, MLH3, MLLT10, MMGT1, MMP17, MPP2, MPRIP, MRNIP, MSH4, MTSS2, MUC20, MXI1, MYO6, MYO9B, MZT2A, N4BP1, NACAD, NAV2, NCDN, NCKAP5, NDOR1, NDRG1, NDUFB4, NDUFV3, NECAP2, NISCH, NKTR, NMBR, NOL4L, NPC1L1, NPDC1, NPEPPS, NPIPB4, NPIPB5, NRF1, NRXN1, NRXN2, NSMCE4A, NTRK2, NTSR2, NUDC, NXPE3, OCIAD1, ODF2L, OGA, P2RX7, P4HA2, PACS2, PAFAH1B1, PALM, PAN3, PAPLN, PCDH9, PCGF3, PCSK1N, PDE4DIP, PDE5A, PDK2, PDXDC1, PDXK, PER3, PFKM, PGLYRP1, PI4KA, PIGP, PKD1, PLCG1, PLD3, PLEKHA1, PLEKHM1, POLR2F, PPP6R2, PRDM7, PRKAR1B, PRKCG, PRKCZ, PRPF19, PRSS55, PSMD4, PSMD7, PSMG4, PTGES3, PTK2, PTOV1, PWWP3A, QDPR, RAB3GAP1, RAB40C, RAB4A, RAI1, RAMP1, RANGAP1, RAPGEF3, RASA1, RBCK1, RBM14, RFX2, RGL4, RGS7, RILPL1, RIPOR1, RNF112, RNF212, RPE65, RPL37A, RPP38, RPS29, RPS6KA2, RTL1, SAFB2, SCARB1, SCIMP, SCN1B, SCRG1, SEC61G, SELENOO, SEPTIN9, SGIP1, SHC2, SHISA7, SLAIN1, SLC22A5, SLC24A2, SLC25A12, SLC25A25, SLC25A30, SLC26A9, SLC27A1, SLC3A2, SLC7A11, SLC7A7, SLCO1A2, SMARCA4, SMARCB1, SNED1, SNF8, SNX21, SOD1, SORBS1, SORL1, SPATA6, SPDYA, SPG7, SPIN4, SPINDOC, SPOCK2, SPTAN1, SPTBN4, SQSTM1, SRPRB, SRSF4, ST3GAL5, ST8SIA5, STK32C, STX18, STXBP1, SUGT1, SYT7, TAFA5, TAGAP, TBC1D10B, TBX1, TCF25, TEAD1, TESPA1, TGOLN2, TLK1, TLR9, TM9SF4, TMCC2, TMEM106A, TMEM145, TMEM165, TMEM200B, TMEM229B, TMEM232, TMEM63B, TMPRSS9, TNK2, TOB2, TOM1L2, TPST1, TRAM1L1, TRHDE, TRIM27, TRIM56, TRIM72, TSPEAR, TSPOAP1, TTC19, TTC3, TTC6, TYRO3, UBAP1, UBE2B, UBE2G2, UBE2V1, UBE3A, UBR2, UPK3B, USF2, USP47, USP9Y, VPREB1, WDSUB1, XPO1, YARS1, YARS2, ZBED4, ZBTB47, ZDHHC17, ZFHX2, ZFP62, ZHX2, ZMYM1, ZNF251, ZNF254, ZNF35, ZNF506, ZNF511, ZNF532, ZNF705G, ZNF789, ZNF83, ZNF91, ZNF98

Column: 13100_2018_138_MOESM4_ESM.xlsx-FCX-C9ALS_vs_Control-Unnamed_15
Caption: 0.06%, respectively, of a total of 2.12 x 105 TE loci mapped (Additional file **4**)  Table S3. Summary of significant individual DE TE loci in the GSE67196 RNA-Seq dataset. (XLSX 774 kb)
Genes (448): ABCB9, ABCD4, ABHD6, ABHD8, ABR, ACOT7, ACTRT3, ADA, ADARB2, ADCY3, ADD1, ADGRB3, AEN, AGTPBP1, AHSA1, AK3, ALDH1L1, ALOX15, AMZ2, ANKH, ANKRD10, ANKRD13D, ANKRD24, ANKRD30BL, ANKRD34C, ANKRD36C, ANKS1B, ANXA6, AP3B2, AP5B1, APBA2, ARHGAP17, ARHGEF6, ARHGEF7, ASPHD1, ATAD2, ATP13A2, ATP1A3, ATP5F1B, ATP6V1G1, ATPAF1, B4GALNT4, BAALC, BCAR1, BCO2, BEGAIN, BET1, BIN1, BMERB1, BOK, BRF1, C12orf76, C17orf67, C19orf25, CABP1, CACNA1A, CACNA1B, CACNA1E, CAMK2A, CAMK2B, CBR4, CC2D1A, CCDC180, CCDC54, CCDC88A, CCDC9, CCDC92, CCNY, CD22, CD34, CDC42BPB, CDK18, CDV3, CEP164, CEP170B, CEP43, CERCAM, CGREF1, CHI3L1, CHIC1, CHORDC1, CHPT1, CIMIP5, CKMT1B, CLASP2, CLSTN1, CLU, CNNM1, CNTNAP2, COL5A3, COPA, CPLX1, CPNE9, CREBZF, CRTAC1, CRYBA4, DDRGK1, DEAF1, DLG2, DLG4, DMTN, DNAJA1, DNAJA4, DNAJC6, DNM1, DNMT3L, DOCK3, DOCK7, DPYSL2, ECHDC1, ECPAS, EEIG1, EIF6, ELAVL3, EMP1, ENPP2, EPS15L1, ERCC4, ERICH4, F13A1, FAIM2, FAM163B, FAM184B, FAM86B2, FANCC, FBXW4, FCER2, FCHO1, FRMD4A, FRMD8, FUT9, GABRA1, GABRG2, GAK, GALNT8, GARNL3, GDAP1L1, GDF1, GFAP, GGCT, GGT7, GLUL, GNB1L, GOLM2, GPBP1, GPHRA, GPM6A, GPR135, GPR137, GPRASP2, GPRC5B, GPRIN1, GPT2, GRIA1, GRID1, GRIK5, GRIN2C, GSDME, GTF2H2, GTF2H2C, HERC1, HHATL, HIBCH, HOOK2, HSP90AB1, HSPA1B, HSPD1, HSPH1, HTRA1, ICA1L, INTU, ITCH, ITGA9, ITGB1BP1, ITGB3BP, ITPK1, ITPKB, IVD, JAM3, JMJD7, KATNAL2, KCNC3, KCNJ9, KCNMA1, KCNQ1, KCNQ2, KCTD7, KDM5C, KLF15, KNOP1, LCA5, LDB3, LGI3, LHFPL4, LIPI, LRFN2, LRIG2, LRP2BP, LRRC37A3, LRSAM1, LTAP1, LY6E, LYPLAL1, MACO1, MACROH2A2, MALSU1, MAN2A2, MAP2K2, MAP3K10, MAP4K5, MAP6, MAPK10, MAPK8, MAPT, MBD5, MBP, MCF2L, MCL1, MCMDC2, MCRIP1, MGAT3, MGAT5B, MIB1, MICA, MICALL2, MLH3, MLLT10, MMGT1, MMP17, MPP2, MPRIP, MRNIP, MSH4, MTSS2, MUC20, MXI1, MYO6, MYO9B, MZT2A, N4BP1, NACAD, NAV2, NCDN, NCKAP5, NDOR1, NDRG1, NDUFB4, NDUFV3, NECAP2, NISCH, NKTR, NMBR, NOL4L, NPC1L1, NPDC1, NPEPPS, NPIPB4, NPIPB5, NRF1, NRXN1, NRXN2, NSMCE4A, NTRK2, NTSR2, NUDC, NXPE3, OCIAD1, ODF2L, OGA, P2RX7, P4HA2, PACS2, PAFAH1B1, PALM, PAN3, PAPLN, PCDH9, PCGF3, PCSK1N, PDE4DIP, PDE5A, PDK2, PDXDC1, PDXK, PER3, PFKM, PGLYRP1, PI4KA, PIGP, PKD1, PLCG1, PLD3, PLEKHA1, PLEKHM1, POLR2F, PPP6R2, PRDM7, PRKAR1B, PRKCG, PRKCZ, PRPF19, PRSS55, PSMD4, PSMD7, PSMG4, PTGES3, PTK2, PTOV1, QDPR, RAB3GAP1, RAB40C, RAB4A, RAI1, RAMP1, RANGAP1, RAPGEF3, RASA1, RBCK1, RBM14, RFX2, RGL4, RGS7, RILPL1, RIPOR1, RNF112, RNF212, RPE65, RPL37A, RPP38, RPS29, RPS6KA2, RTL1, SAFB2, SCARB1, SCIMP, SCN1B, SCRG1, SEC61G, SELENOO, SGIP1, SHC2, SHISA7, SLAIN1, SLC22A5, SLC24A2, SLC25A12, SLC25A25, SLC25A30, SLC26A9, SLC27A1, SLC3A2, SLC7A11, SLC7A7, SLCO1A2, SMARCA4, SMARCB1, SNED1, SNF8, SNX21, SOD1, SORBS1, SORL1, SPATA6, SPDYA, SPG7, SPIN4, SPINDOC, SPOCK2, SPTAN1, SPTBN4, SQSTM1, SRPRB, SRSF4, ST3GAL5, ST8SIA5, STK32C, STX18, STXBP1, SUGT1, SYT7, TAFA5, TAGAP, TBC1D10B, TBX1, TCF25, TEAD1, TESPA1, TGOLN2, TLK1, TLR9, TM9SF4, TMCC2, TMEM106A, TMEM145, TMEM165, TMEM200B, TMEM229B, TMEM232, TMEM63B, TMPRSS9, TNK2, TOB2, TOM1L2, TPST1, TRAM1L1, TRHDE, TRIM27, TRIM56, TRIM72, TSPEAR, TSPOAP1, TTC19, TTC3, TTC6, TYRO3, UBAP1, UBE2B, UBE2G2, UBE2V1, UBE3A, UBR2, UPK3B, USF2, USP47, USP9Y, VPREB1, WDSUB1, XPO1, YARS1, YARS2, ZBED4, ZBTB47, ZDHHC17, ZFHX2, ZFP62, ZHX2, ZMYM1, ZNF251, ZNF254, ZNF35, ZNF506, ZNF511, ZNF532, ZNF705G, ZNF789, ZNF83, ZNF91, ZNF98

Column: 13100_2018_138_MOESM4_ESM.xlsx-FCX-C9ALS_vs_sALS-Unnamed_14
Caption: 0.06%, respectively, of a total of 2.12 x 105 TE loci mapped (Additional file **4**)  Table S3. Summary of significant individual DE TE loci in the GSE67196 RNA-Seq dataset. (XLSX 774 kb)
Genes (2080): AACS, AARS1, AARSD1, AASS, ABAT, ABCB9, ABCD4, ABHD12, ABHD17B, ABHD6, ABHD8, ABR, ABTB2, ACIN1, ACOT11, ACOT6, ACOT7, ACOX3, ACSBG1, ACSM6, ACTL6B, ACTN4, ACTRT3, ACYP2, ADA, ADAM10, ADAM20, ADAM23, ADAM32, ADAMTS13, ADAMTS16, ADARB2, ADCK2, ADCY1, ADCY3, ADCYAP1R1, ADD1, ADGB, ADGRB1, ADGRB3, ADRA1A, AEN, AFF3, AFMID, AGAP1, AGAP6, AGPAT5, AGRP, AGTPBP1, AHCYL1, AHI1, AHSA1, AK3, AK5, AK9, AKAIN1, AKAP19, AKAP6, AKAP8, AKAP8L, AKNAD1, AKT2, AKT3, ALB, ALCAM, ALDH1L1, ALDH2, ALDH7A1, AMD1, AMFR, AMN1, AMOTL1, AMZ1, AMZ2, ANAPC10, ANAPC11, ANAPC16, ANAPC4, ANAPC7, ANK2, ANK3, ANKDD1A, ANKH, ANKHD1, ANKIB1, ANKRD10, ANKRD13D, ANKRD16, ANKRD24, ANKRD26, ANKRD28, ANKRD30BL, ANKRD34C, ANKRD36, ANKRD36C, ANKRD42, ANKRD65, ANKRD7, ANKS1B, ANP32A, ANXA3, ANXA6, AP1M1, AP3B2, AP3S1, AP5B1, APBA2, APBA3, APC, APPBP2, APTX, ARAP1, ARAP2, ARF4, ARFGEF1, ARHGAP1, ARHGAP17, ARHGAP32, ARHGAP39, ARHGAP5, ARHGDIA, ARHGEF10, ARHGEF10L, ARHGEF11, ARHGEF12, ARHGEF6, ARHGEF7, ARHGEF9, ARIH1, ARL10, ARL6, ARL9, ARMC1, ARMC3, ARMC6, ARMH4, ARNT2, ARPC2, ARPC4-TTLL3, ARPP21, ARRDC1, ARSA, ASH1L, ASIC2, ASIC4, ASNS, ASPHD1, ASPSCR1, ATAD3A, ATAD3B, ATAD5, ATF7IP2, ATG4C, ATP10A, ATP13A3, ATP1A2, ATP1A3, ATP1B3, ATP2B4, ATP2C1, ATP5F1A, ATP5F1B, ATP5F1C, ATP5MK, ATP5PB, ATP6V0E2, ATP6V1E1, ATP6V1G1, ATP8A1, ATPSCKMT, ATXN1, ATXN3, ATXN7L3B, AVIL, AVL9, B4GALNT4, BABAM2, BAIAP2L2, BANP, BBS7, BCAR1, BCAS3, BCAT2, BCKDHB, BCKDK, BCL2L11, BCL7C, BCR, BEGAIN, BHLHE22, BHLHE40, BICD1, BICRA, BID, BIN1, BLID, BLNK, BLTP1, BLTP3A, BMERB1, BMF, BMPR1A, BOK, BPNT2, BRCA1, BRD8, BRF1, BRI3, BRINP1, BRINP2, BRINP3, BRK1, BRSK1, BRSK2, BTBD2, BTD, C10orf95, C11orf87, C12orf76, C19orf25, C1GALT1, C1RL, C1orf54, C2CD2, C3orf38, C4BPA, C6orf136, C9orf40, CA2, CA4, CAB39L, CABP1, CACNA1A, CACNA1B, CACNA1D, CACNA1E, CACNA2D1, CACNA2D3, CACNB2, CACNG3, CACNG7, CACUL1, CADM1, CADM2, CADPS, CADPS2, CAMK2A, CAMK2B, CAMK2G, CAMKK2, CAMTA1, CAMTA2, CANX, CAPN3, CAPN9, CAPZB, CARS2, CBFA2T2, CBFB, CBLB, CBS, CBX7, CC2D1A, CC2D2A, CCDC136, CCDC144A, CCDC146, CCDC154, CCDC180, CCDC30, CCDC54, CCDC57, CCDC8, CCDC88A, CCDC88B, CCDC91, CCDC92, CCHCR1, CCK, CCNB1IP1, CCND2, CCND3, CCNL2, CCNY, CCSAP, CCSER2, CD200, CD22, CD276, CD46, CD47, CDC16, CDC25B, CDC27, CDC34, CDC42BPA, CDC42BPB, CDC5L, CDC73, CDH12, CDH13, CDH22, CDK14, CDK17, CDK18, CDK5R2, CDKL2, CDKL5, CELF1, CELF2, CELF5, CELF6, CENATAC, CENPC, CENPW, CEP126, CEP164, CEP295, CEP350, CEP43, CEP83, CEP97, CERCAM, CERS4, CES4A, CFAP36, CFAP46, CFL1, CHCHD10, CHCHD5, CHD5, CHFR, CHGA, CHIC1, CHMP3, CHMP6, CHMP7, CHN1, CHP1, CHPT1, CHRAC1, CHST1, CHST6, CIMIP6, CIT, CIZ1, CKLF-CMTM1, CLASP1, CLASP2, CLASRP, CLEC18A, CLIC4, CLIP2, CLIP3, CLK1, CLN5, CLN8, CLSTN1, CLSTN2, CLU, CMIP, CNDP1, CNIH3, CNKSR1, CNKSR2, CNNM1, CNOT11, CNOT12, CNOT6L, CNPY3, CNTFR, CNTN2, CNTN3, CNTNAP1, CNTNAP2, CNTNAP5, COBL, COG1, COG6, COG7, COL5A3, COLQ, COP1, COPA, COPB2, COPE, COPS4, COPS8, COQ4, COQ7, CORO2B, COX16, COX6B1, COX7A1, COX7A2, COX8A, CPAP, CPEB1, CPLX1, CPLX2, CPNE1, CPNE5, CPNE9, CPSF2, CPSF7, CPT1C, CPVL, CRELD1, CRHR1, CRIPT, CRLF1, CRLF3, CRMP1, CRTAC1, CRTC1, CRYBA4, CRYBG1, CSAD, CSF1, CSMD1, CSMD3, CSNK1E, CSNK1G2, CSRNP3, CSTPP1, CTBS, CTIF, CTNNA2, CTNNA3, CTNNBL1, CTNND2, CTSA, CTSV, CTTN, CTTNBP2, CUEDC2, CUL1, CUL4A, CUX2, CWC22, CWF19L1, CWF19L2, CXXC4, CYB5R3, CYB5R4, CYP2U1, CYP4Z1, D2HGDH, DAAM2, DAB1, DAGLB, DAPK3, DAZAP1, DBX2, DCAF16, DCAF6, DCLK1, DCLK2, DCLRE1C, DCTN5, DCUN1D2, DCUN1D5, DDAH1, DDHD1, DDRGK1, DDX39B, DDX50, DDX56, DEAF1, DEF8, DEK, DENND3, DENND4C, DESI1, DFFB, DGKG, DHX15, DHX34, DIP2A, DIPK1B, DLG1, DLG2, DLG4, DLGAP1, DLST, DLX6, DMTN, DMXL1, DNAAF10, DNAAF8, DNAH7, DNAI4, DNAJA1, DNAJB2, DNAJB6, DNAJC5, DNAJC6, DNAJC7, DNASE1L1, DNM1, DNM2, DNMT3A, DOCK10, DOCK3, DOCK4, DOCK5, DOCK9, DOK6, DPF1, DPH1, DPH3, DPH7, DPM1, DPP10, DPP6, DPP9, DPY19L1, DPY19L2, DPY30, DPYSL2, DPYSL4, DPYSL5, DR1, DRC8, DRICH1, DSCAML1, DSE, DTNA, DUSP6, DUSP8, DYNC1H1, DYNC1I2, DYNC1LI2, DYNC2H1, DYNC2I1, DYNLL1, DYRK1B, DYSF, DZIP1, DZIP3, ECE1, ECH1, ECPAS, EDIL3, EEF1A2, EEF1D, EEF2K, EEF2KMT, EEIG1, EFCAB12, EFCAB13, EFEMP1, EFR3B, EHBP1, EIF2B1, EIF2B5, EIF2S3, EIF3F, EIF3I, EIF3K, EIF4EBP2, EIPR1, ELAPOR2, ELAVL3, ELOVL1, ELOVL5, ELOVL7, ELP2, ELP3, ELP6, EMID1, EML2, EMX1, ENO1, ENO4, ENPP2, ENPP5, ENSA, ENTREP1, EP400, EPB41L2, EPB41L5, EPHA5, EPHA6, EPHX4, EPS15L1, ERAL1, ERBB4, ERGIC3, ERI3, ERV3-1, ESR1, ETS2, EVA1C, EVI5, EVI5L, EVL, EXD3, EXOC6B, EZR, FA2H, FAAH2, FABP5, FAIM2, FAM120B, FAM13A, FAM13C, FAM153A, FAM163B, FAM171A1, FAM174B, FAM177A1, FAM193A, FAM53C, FAM86B2, FAM90A26, FANCC, FAT3, FBH1, FBRSL1, FBXL16, FBXL18, FBXO10, FBXO25, FBXO4, FBXO42, FBXW5, FBXW7, FCER2, FCHO1, FDFT1, FDPS, FEM1B, FER1L6, FGF12, FGF13, FGF14, FGF17, FGF2, FIP1L1, FKBP1A, FKBP3, FKBP5, FLNB, FLOT1, FLOT2, FLRT2, FLYWCH1, FMNL2, FNBP1, FOXK2, FRG2C, FRMD4A, FRMD4B, FRMD5, FRMD8, FRMPD4, FRRS1L, FSCN1, FSD2, FSHR, FSTL5, FUT2, FUT9, FXR1, FXYD7, FYN, GAB1, GABPB1, GABRB1, GABRB3, GABRG2, GABRG3, GAK, GAL3ST1, GALNT17, GARIN1A, GARNL3, GARS1, GAS7, GDAP1L1, GDF1, GDI2, GEMIN2, GFPT2, GGA2, GGCT, GGT7, GLRX3, GLS, GLS2, GLUD1, GLUD2, GMDS, GMPR, GNA11, GNAO1, GNB1L, GOLGA3, GOLIM4, GOLM2, GPAT4, GPBAR1, GPBP1, GPCPD1, GPHN, GPHRA, GPI, GPM6B, GPR137, GPR137C, GPR158, GPR162, GPR180, GPRASP1, GPRASP2, GPRASP3, GPRC5B, GPRIN1, GPT2, GRAMD1A, GRAMD2B, GRB10, GRIA4, GRID1, GRID2, GRIK5, GRIN1, GRIN2A, GRIN2C, GRIN3B, GRIP1, GRM3, GSDMB, GSS, GSTM5, GTF2H2, GTF2IRD2, GTPBP10, GUCA1B, GUCY1A1, GXYLT1, GYS1, H2AC6, H2BC11, H2BC18, H2BC5, HABP4, HACD3, HADHB, HAPSTR1, HARS1, HAS1, HAUS1, HCN2, HDAC11, HDAC2, HDAC3, HDAC5, HDAC8, HDAC9, HDDC2, HDGF, HDGFL1, HECW1, HERC1, HERC2, HEXA, HEXB, HEXD, HHATL, HIBCH, HIPK2, HIPK3, HIPK4, HIVEP1, HIVEP3, HLA-DMB, HM13, HMGB1, HNRNPA2B1, HNRNPC, HNRNPH1, HNRNPUL1, HOOK2, HPRT1, HPSE2, HS6ST3, HSD17B12, HSP90AA1, HSP90AB1, HSPA1B, HSPD1, HSPH1, HTR4, HTRA1, HUS1, HVCN1, IAH1, ICA1L, IFFO1, IFNAR2, IFNGR2, IFT172, IFT43, IFT52, IGFL1, IGFL4, IL10RB, IL1RAPL1, IL34, ILKAP, IMPG1, INF2, INKA2, INPP1, INPP4B, INPP5A, INPP5B, INPP5F, INSIG2, INTU, IPPK, IQSEC2, ISG20L2, IST1, ISY1, ITFG2, ITGA3, ITGB1BP1, ITGB3BP, ITM2B, ITM2C, ITPA, ITPK1, ITPKB, ITPKC, IWS1, JAKMIP2, JAM3, JMJD6, JPH3, KANSL1L, KANSL2, KAT8, KAZN, KBTBD3, KCNA2, KCNB1, KCNC3, KCNH7, KCNIP4, KCNJ2, KCNMA1, KCNMB2, KCNQ1, KCNQ2, KCTD17, KCTD7, KDM4B, KDM5A, KEAP1, KHDC1, KHDRBS2, KIAA0753, KIAA0930, KIAA1549, KIF13A, KIF1A, KIF1B, KIF3C, KIF5C, KIF9, KIRREL3, KLB, KLC2, KLF15, KLHL24, KLHL32, KMT2A, KMT2E, KNDC1, KRTAP5-1, KSR1, L3MBTL4, LAMP2, LANCL1, LARGE1, LARS1, LCA5, LCMT1, LCORL, LDB2, LENG8, LGALS9B, LGALSL, LGI3, LHFPL4, LHFPL6, LHX2, LHX4, LIMCH1, LIN52, LIPA, LIPI, LMAN2, LMTK1, LMTK3, LOXHD1, LPIN1, LRFN2, LRFN3, LRFN5, LRIG2, LRP1B, LRP2BP, LRP4, LRP8, LRRC23, LRRC3, LRRC37A2, LRRC37A3, LRRC37B, LRRC39, LRRC47, LRRC4B, LRRC8B, LRRFIP2, LRRK1, LRRTM4, LRSAM1, LSAMP, LSM14A, LSM6, LSM7, LSM8, LSMEM2, LSS, LTA, LTAP1, LTBP4, LTO1, LUC7L, LY6E, LYPLAL1, LYZL4, LZTS3, MACF1, MACO1, MACROH2A2, MADD, MAGI1, MAGI2, MAGI3, MALSU1, MAML1, MAMLD1, MAN1C1, MAN2A1, MAN2A2, MAN2B1, MANEA, MAP1S, MAP2, MAP2K2, MAP3K5, MAP3K9, MAP4K4, MAP6, MAP6D1, MAP7, MAP7D1, MAPK10, MAPK1IP1L, MAPK8, MAPK8IP2, MAPK9, MAPKBP1, MAPRE2, MAPT, MARK1, MARK3, MATR3, MAVS, MBD3, MBD5, MBIP, MBNL2, MC2R, MCCC1, MCF2L, MCL1, MCMDC2, MCRIP1, MCTP2, MDGA2, ME1, ME2, ME3, MECR, MED16, MED25, MEF2C, MEGF10, MEGF9, MEIS3, MELTF, MERTK, METTL14, METTL25B, METTL2B, MFAP3L, MFSD12, MFSD6, MGAT3, MGAT5B, MGRN1, MGST3, MIB1, MICA, MICALL2, MID2, MKLN1, MKNK2, MKRN2OS, MLH3, MLLT10, MLXIPL, MMD2, MMGT1, MMP16, MMP17, MN1, MOB2, MOG, MON1B, MON2, MORC2, MORF4L2, MORN1, MPC1, MPHOSPH8, MPHOSPH9, MPND, MPP2, MPRIP, MPV17, MPV17L, MRFAP1L1, MRPL15, MRPL20, MRPL46, MRPL52, MRPS30, MRPS5, MRPS9, MRTFA, MRTFB, MSRA, MSTO1, MT3, MTA1, MTARC1, MTCH1, MTFMT, MTFR1, MTRF1, MTRF1L, MTSS2, MTURN, MTUS1, MTX2, MUC20, MYCBP, MYL10, MYL2, MYO5A, MYO6, MYO9A, MYO9B, MYT1L, MZT2A, N4BP2L1, N4BP2L2, NAA11, NAA35, NAA38, NAA50, NAALAD2, NAGPA, NAP1L4, NAPA, NAPB, NAPEPLD, NAPG, NARF, NAV2, NAV3, NBEA, NBPF1, NBR1, NCAM2, NCOR1, NCOR2, NDFIP1, NDOR1, NDRG1, NDUFA13, NDUFA3, NDUFA8, NDUFB2, NDUFB4, NDUFB6, NDUFB7, NDUFS5, NDUFS7, NDUFV3, NECAB1, NECAP2, NECTIN3, NEIL2, NEK1, NEK10, NELFA, NELL2, NEO1, NEURL1, NFASC, NFAT5, NFATC1, NFIA, NFIC, NFIX, NFKBIZ, NFS1, NGEF, NICOL1, NINL, NIPA1, NIPSNAP3B, NISCH, NKAIN3, NKAPL, NKTR, NKX2-2, NLGN1, NLGN3, NMUR2, NOL4L, NOP58, NOXA1, NPAS3, NPAT, NPC1L1, NPDC1, NPIPB4, NPIPB5, NPIPB9, NPLOC4, NPRL3, NQO2, NR2F1, NR2F6, NR3C2, NR4A2, NRDC, NRF1, NRG3, NRIP1, NRXN1, NRXN2, NRXN3, NSF, NSMCE4A, NSUN6, NTM, NTMT1, NTRK2, NTSR2, NUCB1, NUDC, NUMB, NUP50, NUP93, NUTM2A, NUTM2B, NXN, OAS3, OBSL1, OCIAD1, ODF2L, OGA, OGDHL, OGFRL1, OLFM2, OPCML, OPHN1, OPN1SW, OR4C13, ORC4, OSBP2, OSBPL1A, OSBPL6, OSCP1, OTOA, OXR1, P2RX6, P2RX7, P2RY1, P4HA2, PABPC1, PABPC4, PACRG, PACS1, PACS2, PAFAH1B1, PAK3, PALM, PAM16, PANX1, PANX2, PAQR8, PBXIP1, PCBP1, PCBP4, PCDH9, PCF11, PCGF3, PCID2, PCLO, PCM1, PCNX2, PCSK2, PDAP1, PDC, PDCD10, PDE3A, PDE3B, PDE4B, PDE4D, PDE4DIP, PDE5A, PDE8A, PDHA1, PDK2, PDK3, PDK4, PDS5A, PDXDC1, PDXK, PELI3, PER3, PEX13, PEX16, PEX5L, PFKM, PFKP, PGAP2, PGAP3, PGBD4, PGBD5, PGCKA1, PGLS, PGLYRP1, PGPEP1, PHACTR1, PHACTR3, PHF20L1, PHIP, PHYHD1, PHYHIPL, PHYKPL, PI4KA, PIAS1, PIAS4, PICALM, PIGG, PIGQ, PIGT, PIGU, PIK3CB, PIKFYVE, PILRA, PILRB, PIP5K1C, PITPNC1, PKD1, PKNOX1, PKP4, PLA2G4C, PLCG1, PLD3, PLEKHA1, PLEKHA5, PLEKHA6, PLEKHH1, PLIN5, PLOD1, PLOD3, PLPP3, PLPP7, PLTP, PLXNA1, PLXNA2, PML, PMPCB, PMS1, PNMA8A, PNPLA4, PNPLA7, PNRC1, POGZ, POLD4, POLR2F, POM121, POR, POT1, POTEC, PPA2, PPARD, PPFIA1, PPFIA3, PPIAL4G, PPIB, PPIH, PPIL4, PPM1A, PPM1B, PPP1CB, PPP1R14C, PPP1R15B, PPP1R16B, PPP1R21, PPP2R1A, PPP2R2A, PPP2R2B, PPP2R2C, PPP2R2D, PPP3CA, PPP4C, PPP5C, PPP6R2, PREP, PREX1, PRICKLE2, PRKAG2, PRKAR1B, PRKCA, PRKCZ, PRKRIP1, PRL, PRMT1, PRMT8, PRODH, PROX2, PRPF19, PRPF3, PRPF40B, PRR23D1, PRR4, PRSS55, PRTFDC1, PSD, PSMB5, PSMD4, PSMD7, PSME3IP1, PTCD1, PTCD2, PTCD3, PTDSS2, PTGES3, PTK2, PTK6, PTOV1, PTPRA, PTPRD, PTPRN2, PTPRS, PUS1, PWP1, PWWP3A, PXDNL, PXK, PYGB, QDPR, QRICH2, QTGAL, QTRT1, R3HDM1, R3HDM4, RAB11B, RAB11FIP3, RAB28, RAB2A, RAB3GAP1, RAB40AL, RAB40B, RAB40C, RAB6C, RABEP1, RABGAP1L, RABL2A, RAD21L1, RAD50, RAI1, RALY, RAMP1, RANBP2, RANGAP1, RAPGEF3, RAPGEF4, RAPGEFL1, RASA1, RASA4B, RAVER1, RB1, RB1CC1, RBBP4, RBBP6, RBCK1, RBFOX3, RBM14, RBM14-RBM4, RBM17, RBM19, RBM28, RBM33, RBM39, RBM5, RBMX, RCC1, REEP2, REEP3, RFTN2, RFX2, RFX7, RGS12, RGS3, RGS7, RHBDD3, RHBDL2, RHOB, RHOBTB3, RHOF, RIF1, RIMS2, RIMS3, RIPK2, RIPOR1, RIPPLY3, RMND1, RNASEH1, RNASEH2C, RNASET2, RND1, RNF10, RNF112, RNF130, RNF144A, RNF149, RNF212, RNF220, RNF8, RNPC3, ROBO2, ROCK2, RORA, RPAIN, RPF1, RPL21, RPL27, RPL27A, RPL35, RPL38, RPL9, RPS14, RPS19, RPS3, RPS6KA2, RPS6KA5, RPS6KA6, RRP1, RSAD1, RSAD2, RSPO3, RTL1, RTN3, RUFY2, RUFY3, RXRA, RYK, S1PR1, S1PR3, S1PR5, SAFB2, SAMD4A, SAMD4B, SAMTOR, SANBR, SART1, SASH1, SAYSD1, SBSPON, SCAMP5, SCAPER, SCARA3, SCARB1, SCD, SCFD2, SCIMP, SCMH1, SCN1A, SCN3A, SCN3B, SCRG1, SDR42E2, SEC13, SEC14L1, SEC14L5, SEC16B, SEC23B, SEC24B, SEC31A, SEC61A2, SEC61G, SELENON, SELENOO, SELENOW, SEM1, SEMA3D, SEMA4B, SEMA6C, SEPTIN2, SEPTIN7, SEPTIN9, SERGEF, SERHL2, SERINC1, SERPINB6, SERPING1, SERPINH1, SERPINI1, SETDB2, SF3B4, SFSWAP, SFT2D1, SFTPA2, SFXN4, SFXN5, SGCG, SGIP1, SGSM1, SGTA, SGTB, SH3PXD2A, SHANK1, SHC2, SHISA9, SHOC2, SHTN1, SIK3, SIKE1, SIPA1L1, SIRPA, SIRT2, SIRT3, SIRT6, SLAIN1, SLC12A3, SLC13A4, SLC17A5, SLC17A7, SLC20A2, SLC22A23, SLC22A5, SLC24A2, SLC25A12, SLC25A16, SLC25A25, SLC25A27, SLC25A29, SLC25A30, SLC25A32, SLC25A42, SLC25A46, SLC26A11, SLC26A4, SLC27A1, SLC27A4, SLC2A10, SLC2A12, SLC35B3, SLC35E4, SLC36A1, SLC37A3, SLC38A6, SLC39A11, SLC3A2, SLC41A3, SLC43A2, SLC44A1, SLC47A1, SLC49A4, SLC4A10, SLC4A8, SLC5A4, SLC6A1, SLC6A11, SLC6A7, SLC8A1, SLC9A7, SLCO1C1, SLCO3A1, SLIRP, SLIT1, SLITRK1, SLITRK5, SLX4, SMAD4, SMAD9, SMAP1, SMARCA4, SMARCB1, SMC1A, SMC6, SMG9, SMIM12, SMN2, SMYD2, SMYD3, SNAI3, SNAP23, SNAP91, SNED1, SNRNP35, SNRNP70, SNRPA1, SNTA1, SNTG1, SNX14, SNX20, SNX21, SNX29, SNX3, SOD1, SORBS1, SORT1, SOWAHB, SOX12, SOX5, SPAM1, SPARCL1, SPART, SPATA22, SPATA6, SPATC1L, SPATS2, SPCS2, SPDYE1, SPDYE3, SPECC1, SPECC1L, SPG11, SPIN4, SPINDOC, SPIRE2, SPMIP6, SPNS1, SPOCK1, SPOCK2, SPPL3, SPRED2, SPTAN1, SPTBN4, SQSTM1, SRP14, SRPRB, SRRM3, SRSF4, SSBP1, SSBP3, SSH3, ST3GAL5, ST6GALNAC3, ST6GALNAC5, ST8SIA5, STAG3, STARD13, STARD3, STARD7, STAT3, STAU2, STIP1, STK32C, STK35, STMN3, STRBP, STRC, STX4, STXBP1, STXBP3, STXBP5, STXBP5L, STYXL1, SUN1, SUN2, SURF4, SUV39H2, SVIL, SYDE2, SYMPK, SYN3, SYNE1, SYNPR, SYT1, SYT16, SYT7, SZT2, TAB1, TAC4, TAFA5, TALDO1, TANC2, TANGO2, TAOK3, TAPBP, TAPT1, TARBP1, TARS3, TATDN3, TBC1D10B, TBC1D13, TBC1D17, TBCB, TBCK, TBPL2, TCF20, TCF25, TCFL5, TCN2, TEAD1, TECPR2, TECRL, TENM2, TEPSIN, TERF1, TESK2, TET3, TEX14, TEX22, TFCP2, TFDP2, TFE3, TGFBR3L, THOP1, THRA, THUMPD3, TIGD4, TIMM29, TIMM44, TIMM9, TJP1, TJP2, TJP3, TKT, TLCD4-RWDD3, TLK1, TM7SF3, TM9SF4, TMCC2, TMCO1, TMED8, TMEFF2, TMEM106A, TMEM120B, TMEM132C, TMEM132D, TMEM138, TMEM144, TMEM145, TMEM14B, TMEM14C, TMEM161A, TMEM165, TMEM178A, TMEM178B, TMEM232, TMEM233, TMEM235, TMEM240, TMEM242, TMEM250, TMEM268, TMEM38A, TMEM39B, TMEM43, TMEM44, TMEM59, TMEM63A, TMEM63B, TMEM63C, TMEM9, TMEM98, TMEM9B, TMOD1, TMPRSS11F, TMTC2, TNK2, TNRC18, TNRC6A, TNS2, TOB2, TOM1, TOM1L2, TOPAZ1, TOR1AIP2, TP53, TPCN2, TPM3, TPP2, TPRA1, TPRG1L, TPST1, TPT1, TRA2A, TRAF2, TRAF6, TRAM1, TRAM1L1, TRAPPC10, TRAPPC5, TRAPPC6B, TRAPPC9, TRARG1, TRHDE, TRIM13, TRIM26, TRIM27, TRIM4, TRIM43, TRIM56, TRIM62, TRIM8, TRIM9, TRIML1, TRIO, TRNAU1AP, TRPM2, TRPM3, TRUB1, TSC1, TSC22D4, TSHR, TSLIG1, TSNARE1, TSPAN15, TSPAN5, TSPEAR, TSPOAP1, TSPYL2, TTBK2, TTC1, TTC19, TTC28, TTC3, TTC39B, TTC39C, TTC5, TTC9C, TTLL7, TTYH1, TTYH3, TUBA8, TUBB4A, TUBG2, TXN2, TXNL4A, TYW1, TYW3, U2AF2, UBA1, UBA3, UBAC1, UBALD1, UBAP1, UBAP1L, UBE2B, UBE2D3, UBE2D4, UBE3A, UBE4B, UBR2, UBR5, UCHL1, UGDH, UGGT2, UGT8, ULK1, UNC13C, UNC79, UNKL, UPF3A, UPK3B, UPRT, UQCRB, UQCRFS1, UQCRH, URGCP-MRPS24, USP22, USP25, USP33, USP34, USP45, USP46, USP47, USP48, UVRAG, VARS2, VDAC3, VEZT, VGLL4, VHL, VPREB1, VPS13C, VPS37B, VPS9D1, VSTM2A, VSTM2B, VWA8, WARS2, WASF1, WBP2NL, WBP4, WDPCP, WDR11, WDR37, WDR59, WDR70, WDR73, WDR88, WDSUB1, WHRN, WIPF2, WRNIP1, WSB1, WSCD1, WWOX, XIRP2, XPNPEP1, XPNPEP3, XPO1, XRCC5, XRN2, XYLT2, YAE1, YARS1, YJEFN3, YJU2B, YLPM1, YME1L1, YPEL2, YTHDC2, YTHDF1, YWHAZ, ZBED4, ZBTB1, ZBTB14, ZBTB35, ZBTB46, ZBTB47, ZBTB7A, ZBTB7B, ZC3H15, ZC3HAV1L, ZC4H2, ZCCHC12, ZCCHC13, ZCCHC14, ZCCHC7, ZCCHC9, ZDHHC11, ZDHHC18, ZDHHC20, ZDHHC21, ZDHHC7, ZDHHC8, ZER1, ZFAND2A, ZFHX2, ZFP14, ZFP2, ZFP69B, ZFP90, ZFPM1, ZFR2, ZFYVE21, ZFYVE27, ZFYVE28, ZFYVE9, ZHX2, ZKSCAN2, ZKSCAN8, ZMIZ1, ZMYM1, ZMYM2, ZNF112, ZNF138, ZNF141, ZNF18, ZNF207, ZNF25, ZNF251, ZNF254, ZNF273, ZNF280D, ZNF302, ZNF333, ZNF337, ZNF33A, ZNF345, ZNF346, ZNF37A, ZNF418, ZNF439, ZNF444, ZNF460, ZNF483, ZNF493, ZNF496, ZNF506, ZNF510, ZNF511, ZNF519, ZNF529, ZNF540, ZNF543, ZNF544, ZNF546, ZNF562, ZNF563, ZNF565, ZNF580, ZNF586, ZNF614, ZNF615, ZNF616, ZNF623, ZNF626, ZNF638, ZNF667, ZNF668, ZNF678, ZNF680, ZNF692, ZNF701, ZNF706, ZNF721, ZNF732, ZNF746, ZNF765, ZNF773, ZNF789, ZNF790, ZNF813, ZNF814, ZNF83, ZNF839, ZNF843, ZNF846, ZNF862, ZNF91, ZNF92, ZNF98, ZNG1E, ZSCAN20, ZSCAN31, ZSWIM6, ZSWIM8, ZXDC
